Paper: PMC10962129
Source: Rummagene, which extracts columns of genes from supplementary tables. Genes are given as human symbols even where the study used another organism, and not in the table's order.

Column: JCMM-28-e18261-s002.xlsx-Sheet1-REG1B
Genes (99): ACAN, ADAMTS12, ADAMTS2, AJUBA, ALKAL1, ANLN, ANOS1, APLN, AUNIP, BBOX1, BGN, C2CD4A, CA9, CBX2, CCN4, CCNO, CDH3, CEMIP, CHI3L1, CLDN1, CLDN2, COL11A1, COL12A1, COL1A1, COL7A1, CPNE7, CST1, CST2, CTHRC1, CXCL11, DDN, DSC3, DUOXA1, DUOXA2, DUSP4, DUSP9, EGFL6, EPHX4, EPOP, ESM1, ETV4, EVA1A, FAP, FGF19, FOXQ1, FUT1, GBX2, GRIN2D, GSDMC, HLA-G, IRX5, KLK6, KRT23, KRT80, LARGE2, LRRC15, MCIDAS, MDFI, MEX3A, MFAP2, MMP1, MMP10, MMP11, MMP12, MMP7, MSX2, OLR1, OTX1, PDPN, PDX1, PLAU, PRSS22, PSAT1, REG4, S100A2, S100P, SALL4, SELE, SHISA2, SLC6A14, SLC7A11, SLC7A5, SLCO4A1, STC2, STRA6, STRIP2, SULT1C3, TBX20, TESC, TMEM132A, TNFRSF11B, TNFRSF12A, TRIB3, TRIM29, TRIP13, UBE2C, UCN2, WNT2, ZNF695

Column: JCMM-28-e18261-s002.xlsx-Sheet2-LLGL2
Genes (431): ABHD17C, ACE2, ACSL5, AGMAT, AGR2, AGR3, ALDOB, ANKRD22, ANKS4B, ANLN, AOC1, AP1M2, APOBEC1, AREG, ARHGAP8, ARHGEF35, ARSL, ASCL2, ASF1B, ATP10B, AURKA, AURKB, AXIN2, AZGP1, B3GNT3, BAIAP2L1, BCL2L14, BCL2L15, BIK, BIRC5, BMP7, BNIP5, BRI3BP, BSPRY, BUB1, BUB1B, C12orf75, C19orf33, C1orf116, C1orf210, C2CD4A, C6orf132, C9orf152, CA9, CAPG, CBLC, CCL15, CCL20, CCL24, CCNA2, CCNB1, CCNB2, CCNO, CD24, CDC20, CDC45, CDC6, CDCA3, CDCA5, CDCA7, CDCA8, CDCP1, CDH1, CDH17, CDH3, CDK1, CDKN3, CDS1, CDT1, CDX1, CDX2, CEACAM1, CEACAM5, CEACAM6, CEMIP, CENPA, CENPF, CENPM, CENPN, CENPW, CEP55, CFTR, CGREF1, CHI3L1, CHMP4C, CKS2, CLDN1, CLDN2, CLDN3, CLDN4, CLDN7, CLRN3, COL10A1, COL11A1, COL17A1, CPNE7, CRB3, CRIPTO, CST1, CTHRC1, CTSV, CXADR, CXCL1, CXCL10, CXCL11, CXCL16, CXCL3, CXCL8, CXCL9, CYP2B6, CYP2J2, CYP2S1, CYP2W1, DDC, DEGS2, DEPDC1B, DGAT2, DHCR7, DHFR, DLGAP5, DNAJC22, DPEP1, DSG2, DSP, DTL, DUOX2, DUOXA2, ECT2, EFNA3, EHF, ELAPOR1, ELF3, ENC1, EPCAM, EPHB2, EPHB3, EPN3, EREG, ESRP1, ESRP2, ETV4, EVA1A, EXO1, F12, F2RL1, FA2H, FABP6, FAM111B, FAM3B, FAM3D, FERMT1, FOXA2, FOXA3, FOXM1, FOXQ1, FUT2, FUT3, FUT6, FXYD3, GALNT3, GALNT4, GALNT5, GALNT6, GCNT3, GDF15, GGH, GINS1, GINS2, GJB1, GJB2, GJB3, GMDS, GOLT1A, GPA33, GPR160, GPRC5A, GPX2, GRB7, GRHL2, GRIN2D, GSTO2, GUCY2C, GZMB, HJURP, HKDC1, HMGA1, HMGB3, HMMR, HNF1A, HNF1B, HNF4A, HNF4G, HOXB8, HOXB9, HPDL, IHH, IL22RA1, IL2RG, IL32, INAVA, INHBA, IQANK1, IQGAP3, IRF6, IYD, JPT1, JUP, KCNE3, KCNN4, KCNQ1, KDF1, KIF11, KIF20A, KIF2C, KIF4A, KIFC1, KLF5, KLK10, KLK6, KPNA2, KRT18, KRT19, KRT20, KRT23, KRT8, KRT80, KRTCAP3, LAD1, LAMB3, LAMC2, LARGE2, LCN2, LGR5, LIPH, LMNB1, LMO7, LRATD1, LSR, LY6G6D, LY75, LYZ, MACC1, MAD2L1, MAL2, MAP7, MAPK13, MARCKSL1, MARVELD2, MARVELD3, MCM2, MCM4, MELK, MEP1A, MET, MISP, MKI67, MMP1, MMP11, MMP12, MMP3, MMP7, MMP9, MND1, MSLN, MSX2, MUC13, MUC3A, MYB, MYBL2, MYEOV, MYH14, MYO5B, NCAPG, NCAPH, NDFIP2, NEBL, NECTIN4, NEK2, NFE2L3, NME1, NME2, NOX1, NOXO1, NQO1, NR1I2, NUF2, NUSAP1, OCIAD2, OIP5, OLFM4, ORC6, OVOL1, OVOL2, PAQR4, PBK, PCLAF, PCSK9, PDX1, PDZK1IP1, PHLDA1, PHLDA2, PI3, PIGY, PIMREG, PITX2, PKMYT1, PKP3, PLEK2, PLEKHS1, PLK1, PLPP2, PLS1, PODXL2, POF1B, PPP1R14D, PPP1R1B, PRAP1, PRR11, PRR15, PRR15L, PRSS16, PRSS22, PRSS3, PRSS8, PSAT1, PTK6, PTTG1, PYCR1, RAB11FIP4, RAB25, RAD51, RAD51AP1, RASEF, RBM47, REG1A, REG4, RHPN2, RMI2, RNASEH2A, RNF128, RNF186, RNF43, RRM2, RUBCNL, S100A14, S100P, SACK1E, SACK1F, SACK1H, SAPCD2, SCD, SDC1, SEL1L3, SERINC2, SERPINA1, SERPINB5, SFN, SGPP2, SHH, SKA3, SLC12A2, SLC25A10, SLC27A2, SLC2A1, SLC38A5, SLC44A4, SLC52A3, SLC5A1, SLC7A5, SMIM22, SMIM24, SMIM31, SMPDL3B, SORD, SOX9, SPC25, SPINK1, SPINK4, SPINT1, SPINT2, SQLE, ST14, STAP2, SULT2B1, TCF7, TESC, TFF1, TFF3, TGFBI, TK1, TLCD1, TM4SF5, TMC5, TMEM125, TMEM139, TMEM150B, TMEM238, TMEM45B, TMEM92, TMPRSS4, TMT1B, TNFRSF12A, TNFRSF6B, TNS4, TOP2A, TOX3, TPX2, TRABD2A, TRIB3, TRIM15, TRIM29, TRIM31, TRIP13, TROAP, TSPAN1, TSPAN8, TTC39A, TTK, UBD, UBE2C, UBE2T, UGT8, UHRF1, USH1C, VDR, VIL1, VSNL1, VWA2, WWC1, ZG16B, ZWINT

Column: JCMM-28-e18261-s002.xlsx-Sheet3-RP11-40C6_2
Genes (536): ABHD17C, ABRACL, ACE2, ACSL5, ACSL6, ACY1, ACY3, ADGRG1, AGMAT, AGR2, AGR3, AKR7A3, AMACR, ANKRD22, ANKRD40CL, ANKS4B, ANLN, ANO9, AOC1, AP1M2, APOBEC1, APOBEC3B, AREG, ARHGAP8, ARHGEF35, ARSL, ASCL2, ASF1B, ASPM, ATP10B, ATP2C2, AURKA, AURKB, AXIN2, AZGP1, B3GNT3, B4GALNT3, BAIAP2L1, BCL2L14, BCL2L15, BICDL2, BIK, BIRC5, BMP7, BNIP5, BRI3BP, BSPRY, BUB1, BUB1B, C12orf75, C19orf33, C1orf116, C1orf210, C2, C6orf132, C9orf152, CA9, CAMSAP3, CAPG, CAPN8, CBLC, CCL15, CCL20, CCL24, CCNA2, CCNB1, CCNB2, CD24, CDC20, CDC25A, CDC45, CDC50B, CDC6, CDCA3, CDCA5, CDCA7, CDCA8, CDCP1, CDH1, CDH17, CDH3, CDHR2, CDHR5, CDK1, CDKN3, CDS1, CDT1, CDX1, CDX2, CEACAM1, CEACAM5, CEACAM6, CEMIP, CENPA, CENPF, CENPM, CENPN, CENPU, CENPW, CEP55, CFTR, CGN, CGREF1, CHDH, CHI3L1, CHMP4C, CKAP2, CKMT1A, CKMT1B, CKS2, CLDN1, CLDN2, CLDN3, CLDN4, CLDN7, CLRN3, COL10A1, COL11A1, COL17A1, CORO2A, COXFA4L3, CPNE7, CRB3, CRIPTO, CST1, CTHRC1, CTSS, CTSV, CXADR, CXCL1, CXCL10, CXCL3, CXCL8, CXCL9, CYP2B6, CYP2J2, CYP2S1, CYP2W1, DACH1, DDC, DEGS2, DEPDC1B, DGAT2, DHCR24, DHCR7, DHFR, DLGAP5, DNAJC22, DPEP1, DSC2, DSG2, DSP, DTL, DUOX2, DUOXA2, EBP, ECT2, EFNA2, EFNA3, EFNA4, EHF, ELAPOR1, ELF3, ELMO3, ENC1, EPB41L4B, EPCAM, EPHB2, EPHB3, EPHX4, EPN3, EPS8L3, EREG, ERN2, ESM1, ESPN, ESRP1, ESRP2, ETV4, EVA1A, EXO1, F11R, F12, F2RL1, FA2H, FABP1, FABP6, FAM111B, FAM3D, FERMT1, FGFR4, FOXA2, FOXA3, FOXM1, FOXQ1, FUT2, FUT3, FUT6, FXYD3, GALE, GALNT3, GALNT4, GALNT5, GALNT6, GCNT3, GDA, GDF15, GGH, GGT6, GINS1, GINS2, GJB1, GJB2, GJB3, GMDS, GNG4, GOLT1A, GPA33, GPR143, GPR15LG, GPR160, GPR35, GPR39, GPRC5A, GPX2, GRB7, GRHL2, GRIN2D, GRM8, GSTO2, GTSE1, GUCY2C, GZMB, HHLA2, HJURP, HK2, HKDC1, HMGA1, HMGB3, HMGCS2, HMMR, HNF1A, HNF1B, HNF4A, HNF4G, HOOK1, HOXB13, HOXB8, HOXB9, HPDL, HSD11B2, IHH, IL22RA1, IL2RG, IL32, ILDR1, INAVA, INHBA, IQANK1, IQGAP3, IRF6, IYD, JPT1, JUP, KCNE3, KCNN4, KCNQ1, KDF1, KIF11, KIF12, KIF20A, KIF2C, KIF4A, KIFC1, KLF5, KLK10, KLK6, KRT18, KRT19, KRT20, KRT23, KRT8, KRT80, KRTCAP3, LAD1, LAMB3, LAMC2, LARGE2, LCN2, LEFTY1, LFNG, LGALS4, LGR5, LIPH, LLGL2, LMNB1, LMO7, LRATD1, LSR, LY6G6D, LY75, LYZ, MAB21L4, MACC1, MAD2L1, MAL2, MAP3K21, MAP7, MAPK13, MARCKSL1, MARVELD2, MARVELD3, MCM2, MCM4, MELK, MEP1A, MET, MISP, MKI67, MMP1, MMP11, MMP12, MMP3, MMP7, MMP9, MND1, MNX1, MOGAT3, MSLN, MUC12, MUC13, MUC20, MUC3A, MYB, MYBL2, MYEOV, MYH14, MYO1A, MYO1D, MYO5B, MYOM3, NCAPG, NCAPH, NDFIP2, NEBL, NEK2, NFE2L3, NME1, NOTUM, NOX1, NOXO1, NQO1, NR1I2, NUDT4B, NUF2, NUSAP1, OAS1, OCIAD2, OCLN, OLFM4, ORC6, OTULINL, OVOL1, OVOL2, PAQR4, PARPBP, PBK, PCLAF, PCSK9, PDX1, PDZK1IP1, PHLDA2, PI3, PIGY, PIMREG, PITX2, PKMYT1, PKP2, PKP3, PLA2G10, PLEK2, PLEKHG6, PLEKHS1, PLK1, PLPP2, PLS1, PODXL2, POF1B, PPP1R14C, PPP1R14D, PPP1R1B, PRAC1, PRAP1, PROM1, PRR11, PRR15, PRR15L, PRR5L, PRSS16, PRSS22, PRSS3, PRSS8, PSAT1, PTK6, PTPRO, PTTG1, PYCR1, RAB11FIP1, RAB11FIP4, RAB17, RAB25, RAD51, RAD51AP1, RASEF, RASSF7, RBBP8NL, RBM47, REG4, RHPN2, RMI2, RNF128, RNF186, RNF43, RPS6KA1, RRM2, RUBCNL, S100A14, S100P, SACK1E, SACK1F, SACK1H, SAPCD2, SATB2, SCD, SCNN1A, SDC1, SEL1L3, SERINC2, SERPINA1, SERPINB5, SFN, SGPP2, SH2D3A, SHD, SHH, SKA3, SLC12A2, SLC12A8, SLC25A10, SLC27A2, SLC2A1, SLC38A5, SLC39A5, SLC44A3, SLC44A4, SLC52A3, SLC5A1, SLC7A5, SMAGP, SMIM22, SMIM24, SMIM31, SMPDL3B, SORD, SOX4, SOX9, SP6, SPC25, SPINK1, SPINK4, SPINT1, SPINT2, SQLE, ST14, STAP2, STX19, SULT2B1, SYT7, TCF7, TESC, TFF1, TFF3, TGFBI, TINAG, TJP3, TK1, TLCD1, TM4SF5, TMC4, TMC5, TMEM125, TMEM139, TMEM141, TMEM150B, TMEM171, TMEM184A, TMEM238, TMEM238L, TMEM45B, TMEM92, TMPRSS2, TMPRSS4, TMT1B, TNFRSF12A, TNS4, TOP2A, TOX3, TPD52, TPX2, TRABD2A, TRIB3, TRIM15, TRIM29, TRIM31, TRIP13, TROAP, TSPAN1, TSPAN6, TSPAN8, TTC39A, TTK, UBD, UBE2C, UBE2T, UGT8, UHRF1, USH1C, VAV3, VDR, VIL1, VSNL1, VWA2, WNK4, WWC1, ZG16B, ZWINT

Column: JCMM-28-e18261-s002.xlsx-Sheet4-EVA1A
Genes (34): ANLN, CA9, CDH3, CHI3L1, CLDN1, CLDN2, COL11A1, CPNE7, CST1, CTHRC1, DUOXA2, ETV4, FOXQ1, GRIN2D, KLK6, KRT23, KRT80, LARGE2, MMP1, MMP11, MMP12, MMP7, PDX1, PRSS22, PSAT1, REG4, S100P, SLC7A5, TESC, TNFRSF12A, TRIB3, TRIM29, TRIP13, UBE2C

Column: JCMM-28-e18261-s003.xlsx-Sheet1-Query
Genes (2187): AAMP, AAR2, AARSD1, ABCC10, ABCC2, ABCC5, ABCC6, ABCF2, ABHD1, ABHD11, ABHD16B, ABLIM2, ABT1, ACAD11, ACAD9, ACAP3, ACBD4, ACBD6, ACCS, ACD, ACOT8, ACSBG2, ACSS1, ACTL10, ACTR3B, ACTR3C, ACTR5, ACYP1, ADA, ADAMTS13, ADAT2, ADAT3, ADCK1, ADCK5, ADCY3, ADGRD2, ADGRF3, ADISSP, ADK, ADNP, ADRM1, ADSL, AFMID, AGAP3, AGAP4, AGAP5, AGAP6, AGBL2, AGBL5, AGER, AGK, AGMAT, AGTPBP1, AHCY, AIFM3, AIMP1, AIMP2, AIP, AIRE, AIRIM, AK3, AKAP17A, AKAP8, AKAP8L, AKNAD1, AKR7L, AKT2, ALDH4A1, ALG3, ALKBH4, ALKBH6, ALOX15, ALS2CL, AMY1A, AMY2A, AMY2B, ANAPC11, ANAPC4, ANAPC7, ANGEL1, ANKAR, ANKMY1, ANKRD10, ANKRD13B, ANKRD13D, ANKRD16, ANKRD23, ANKRD27, ANKRD36, ANKRD36B, ANKRD39, ANKRD46, ANKRD49, ANKRD9, ANKS3, ANKZF1, ANO9, ANXA9, AP1G2, AP1S1, AP4M1, AP5Z1, APBB3, APEX2, APLF, APTX, AREG, ARF5, ARFGAP1, ARFRP1, ARGLU1, ARHGAP33, ARHGAP39, ARHGAP45, ARHGAP8, ARHGEF19, ARIH2, ARL16, ARL17A, ARMC10, ARMC12, ARMC2, ARMC6, ARRDC1, ARVCF, ASB13, ASB16, ASB6, ASCL2, ASGR1, ASIC1, ASNS, ASPSCR1, ASXL1, ATAD3B, ATAT1, ATF4, ATG16L2, ATG4B, ATG9B, ATIC, ATOH7, ATP2A1, ATP5F1E, ATP5MC1, ATP5MF, ATP6V1C2, ATP6V1F, ATR, ATRAID, ATXN7L2, AUP1, AURKA, AXIN1, AXIN2, B3GAT2, B4GALNT4, BABAM2, BANF1, BAP1, BBC3, BBLN, BBS2, BBS5, BCAP31, BCL11A, BCS1L, BICDL2, BID, BIN1, BIVM, BLCAP, BNIPL, BOD1, BOLA2, BOLA3, BOP1, BRAT1, BRD7, BRI3, BRICD5, BRIX1, BRSK2, BTBD2, BUD23, BUD31, BYSL, BZW2, C12orf76, C14orf93, C17orf75, C19orf18, C19orf25, C19orf53, C19orf73, C1QTNF9B, C1orf159, C1orf35, C20orf144, C20orf96, C21orf58, C2orf68, C2orf76, C6orf163, C7orf25, C8orf33, C9orf43, CA3, CAB39L, CACTIN, CAD, CALML6, CAMKMT, CAMKV, CAPN10, CAPN15, CAPN3, CAPS, CARD14, CARF, CARM1, CARMIL3, CARS2, CATSPER2, CATSPERQ, CBFA2T2, CBX3, CBX8, CC2D1A, CCDC124, CCDC14, CCDC142, CCDC146, CCDC150, CCDC154, CCDC159, CCDC167, CCDC17, CCDC183, CCDC191, CCDC22, CCDC24, CCDC57, CCDC61, CCDC66, CCDC78, CCDC85B, CCDC86, CCDC88B, CCHCR1, CCNB1IP1, CCNH, CCNI2, CCNL1, CCNL2, CCNQ, CCNT2, CCS, CCT3, CCT4, CCT6A, CCT7, CDADC1, CDC123, CDC16, CDC34, CDC37, CDCA7, CDH26, CDHR1, CDK10, CDK11A, CDK18, CDK20, CDK3, CDK4, CDK5, CDK5RAP1, CDK5RAP3, CDT1, CDX2, CEBPA, CEBPB, CEL, CELF5, CELSR3, CEMP1, CENATAC, CENPP, CENPT, CEP164, CEP250, CEP295, CEP44, CEP68, CEP72, CEP83, CEP95, CES4A, CFAP119, CFAP157, CFAP263, CFAP44, CFAP52, CFAP70, CFAP74, CFAP92, CGREF1, CHAD, CHCHD2, CHCHD6, CHCHD7, CHD7, CHEK2, CHKA, CHLSN, CHMP4B, CHMP4C, CHRNA10, CHRNG, CHST13, CHTF18, CIAO1, CIAO2B, CIAO3, CISD3, CIZ1, CKMT2, CKS2, CLASRP, CLBA1, CLCN2, CLCN5, CLCN6, CLCN7, CLDN15, CLDN20, CLDN9, CLDND2, CLEC18A, CLHC1, CLK1, CLK2, CLK4, CLMB, CLNS1A, CLPB, CLYBL, CMC4, CMSS1, CMTM8, CNBD2, CNKSR1, CNTD1, COA1, COA3, COA4, COA5, COA6, COASY, COG4, COL9A3, COMMD5, COMMD6, COMMD7, COMTD1, COPRS, COPS5, COPS6, COPS7B, COPS9, COQ8A, COX19, COX4I1, COX5B, COX6C, COX7B, COXFA4, CPA4, CPAP, CPNE1, CPNE7, CPSF1, CPSF3, CPSF4, CPT1B, CRCP, CREBZF, CROCC, CRYAA, CRYBB2, CRYBB3, CRYGS, CSAD, CSE1L, CSNK1E, CSNK2A2, CSNK2B, CSPP1, CSTF1, CSTF3, CSTL1, CTNNBL1, CTRL, CTSV, CTTNBP2, CTU1, CTU2, CUL4A, CUTA, CUZD1, CYB5B, CYC1, CYP2D6, CYP2D7, CYP2R1, CYP2W1, CYP4F8, CYP4Z1, D2HGDH, DAGLA, DAGLB, DAP3, DAPK2, DARS1, DAZAP1, DBF4B, DBI, DBNDD1, DBNDD2, DCAF13, DCAF15, DCAF4, DCAKD, DCST2, DCUN1D2, DCUN1D5, DCXR, DDC, DDN, DDT, DDTL, DDX10, DDX11, DDX27, DDX28, DDX31, DDX39A, DDX49, DDX51, DDX55, DDX56, DECR2, DEF8, DENND4B, DESI1, DFFB, DGAT1, DGAT2, DGCR6, DGKD, DGKZ, DGUOK, DHDH, DHODH, DHRS12, DHX34, DHX35, DIDO1, DIMT1, DIS3L2, DKC1, DLX3, DLX4, DMAC1, DMAP1, DMTF1, DNAAF10, DNAAF5, DNAH1, DNAH14, DNAH17, DNAJA3, DNAJB13, DNAJC15, DNAJC19, DNAJC2, DNAJC30, DNAJC5, DNASE1, DNASE1L2, DNHD1, DNMT3B, DNMT3L, DNPEP, DNPH1, DOC2A, DOCK6, DOHH, DPEP1, DPH2, DPH6, DPH7, DPM1, DPM2, DPP7, DPY30, DRAP1, DRC4, DRD2, DSCC1, DSN1, DTNB, DTYMK, DUS1L, DUS3L, DUS4L, DUSP15, DUSP2, DUSP28, DVL1, DXO, DYNLRB1, DYNLT2, E2F1, E2F4, E2F5, E2F6, E4F1, EBNA1BP2, EBP, EBPL, ECE2, ECHDC2, EDC4, EDEM2, EEF1AKMT1, EEF1B2, EEF1D, EEF1G, EFCAB10, EFNA4, EGFL8, EHMT2, EIF2AK1, EIF2B4, EIF2B5, EIF2S2, EIF3B, EIF3D, EIF3E, EIF3F, EIF3G, EIF3H, EIF3M, EIF4EBP3, EIF6, EIPR1, ELF5, ELMO3, ELMOD3, ELOB, ELOC, EMC2, EMC8, EMD, EME1, EME2, EMG1, ENGASE, ENKD1, ENO3, ENTPD6, ENTR1, ENY2, EPOP, EPS8L2, ERAL1, ERCC3, ERGIC3, ERMARD, ESD, ESPN, ESRRA, ESYT3, ETV4, EXOC3L4, EXOSC2, EXOSC3, EXOSC4, EXOSC5, EXOSC7, EXOSC8, EZH1, F10, F12, F7, FAAH, FAAP100, FABP5, FABP6, FAH, FAHD2A, FAM156A, FAM161A, FAM185A, FAM186A, FAM186B, FAM193B, FAM216A, FAM24B, FAM3A, FAM50A, FAM53A, FANCA, FANCF, FANCL, FARSB, FASTK, FASTKD1, FASTKD4, FAU, FBF1, FBL, FBRSL1, FBXL6, FBXL8, FBXO31, FBXO41, FBXO44, FBXW9, FCHSD1, FCSK, FDX2, FGF17, FGF18, FGF19, FGF3, FHIT, FITM2, FLAD1, FLRT1, FNBP4, FOXH1, FOXK1, FOXRED2, FRS3, FTL, FTSJ1, FUNDC2, G6PC3, GABRE, GADD45GIP1, GAL, GALT, GAPDHS, GARIN1A, GARIN5A, GARNL3, GAS2, GATAD1, GATD1, GBX2, GCDH, GCNA, GCSH, GDAP1L1, GDF9, GEMIN6, GEMIN7, GET4, GGA3, GGCT, GGH, GGT7, GID8, GIGYF1, GIT1, GKAP1, GLI4, GLS, GLS2, GLYCTK, GMEB2, GNAS, GNB1L, GNG4, GNL3, GNPDA1, GNRH1, GOLGA6L10, GOLGA6L9, GOLGA8A, GOLGA8B, GPAA1, GPALPP1, GPC2, GPN1, GPR143, GPR179, GPR35, GPX2, GRB7, GRHL2, GRID2IP, GRIN2C, GRINA, GRIPAP1, GRPR, GRTP1, GSS, GTF2F2, GTF2H4, GTF2IRD1, GTF3A, GTF3C5, GTPBP3, GTPBP4, H2AJ, H4C11, H4C9, HAGHL, HAUS5, HAUS7, HCN3, HDAC10, HDAC6, HDAC8, HDDC2, HDHD3, HDHD5, HEMK1, HEPHL1, HEXD, HGH1, HGS, HIBADH, HIKESHI, HILPDA, HINFP, HM13, HMBS, HNF1A, HOOK2, HPDL, HPS4, HRAS, HROB, HS1BP3, HSD11B1L, HSD17B10, HSD17B3, HSF1, HSF2, HSF2BP, HSF4, HSFX2, HSPBAP1, HSPBP1, HSPD1, HSPE1, HSPH1, HTRA2, HUNK, ID1, IDH3G, IDI2, IDUA, IER5L, IFITM1, IFITM5, IFRD1, IFRD2, IFT52, IGBP1, IGHMBP2, IKBKB, IL11RA, IL36R, ILF3, ILKAP, IMMP2L, IMP4, IMPDH1, ING5, INO80B, INO80E, INPP5E, INPP5J, INTS1, INTS11, INTS15, INTS3, INTS8, INTU, IP6K2, IPO5, IQCB1, IQCC, IRAK1, IRF2BP2, IRF3, ISM2, ITFG2, ITPA, IZUMO4, JADE3, JAG2, JMJD4, JMJD7-PLA2G4B, JRK, KAT2A, KAT8, KATNB1, KAZN, KCNAB2, KCNIP2, KCNJ14, KCNK15, KCNK17, KCNMB3, KCNMB4, KCNQ1, KCNT1, KCTD17, KCTD19, KHDC4, KHK, KIF12, KIFC2, KLHDC4, KLHL17, KLHL31, KLHL35, KLRG2, KMT5C, KNOP1, KNTC1, KRABD4, KRI1, KRIT1, KRT23, KRT32, KRT37, KRT75, KRT83, KRTAP10-6, KRTAP3-2, KRTAP5-1, KRTAP5-5, KRTAP5-9, KXD1, KYAT1, L3HYPDH, L3MBTL1, LAGE3, LAMTOR4, LAPTM4B, LAS1L, LCN12, LEAP2, LEKR1, LEMD2, LENG8, LETMD1, LGR6, LHX3, LIME1, LIN37, LIN7B, LIPT1, LMNTD2, LOC728743, LONP1, LPIN3, LPO, LRFN4, LRIT2, LRP3, LRPPRC, LRRC14, LRRC2, LRRC36, LRRC37B, LRRC43, LRRC45, LRRC56, LRRC61, LRRC74A, LRRC75B, LRSAM1, LRWD1, LSM14B, LSM4, LSM5, LSM7, LSMEM1, LTB4R, LTB4R2, LTO1, LTV1, LUC7L, LUC7L3, LY6G5B, LY6G6D, LY6G6F, LYRM4, LZTR1, MAB21L4, MACROD1, MAD1L1, MAF1, MALSU1, MAMDC4, MAN2C1, MAP1LC3A, MAPK15, MAPK8IP3, MARS2, MAT2A, MATCAP1, MATN4, MCM7, MCMDC2, MCRIP2, MCTS1, MDM4, ME3, MECR, MED22, MED24, MED26, MED30, MED4, MEGF11, MEMO1, MEN1, MEST, METAP1D, METTL1, METTL17, METTL22, METTL23, METTL26, METTL3, METTL5, METTL6, METTL8, MEX3A, MFF, MFSD2B, MICOS13, MIGA2, MIIP, MINDY4, MIOS, MIPEP, MITD1, MIX23, MKS1, MLLT10, MLLT6, MLXIPL, MMP24, MNX1, MOCS3, MOGAT3, MON1A, MORC2, MPHOSPH10, MPLKIP, MPP3, MPST, MPV17, MRE11, MRGBP, MRI1, MRM1, MRM2, MRNIP, MROH1, MROH6, MROH7, MRPL11, MRPL12, MRPL13, MRPL15, MRPL2, MRPL23, MRPL32, MRPL36, MRPL38, MRPL4, MRPL48, MRPL53, MRPL55, MRPL57, MRPL58, MRPL9, MRPS12, MRPS17, MRPS23, MRPS24, MRPS25, MRPS28, MRPS31, MRPS33, MRPS5, MRPS9, MRRF, MRTO4, MSANTD1, MSANTD2, MSH5, MST1, MSX1, MT3, MTA1, MTBP, MTCH2, MTCP1, MTERF2, MTERF3, MTFR2, MTG1, MTG2, MTHFD1L, MTHFD2L, MTHFSD, MTIF2, MTLN, MTPAP, MTRF1, MUS81, MUTYH, MVB12A, MXD3, MYBL2, MYC, MYH7B, MYL5, MYO15B, MYO19, MYPOP, MZF1, MZT2B, N4BP2L2, NAA10, NAA16, NAA38, NABP1, NABP2, NACA2, NADSYN1, NAE1, NANOS3, NAP1L4, NAPB, NAPRT, NAPSA, NARS2, NAT10, NAT16, NAT9, NAXD, NAXE, NCAPH2, NCOA5, NCOA6, NDOR1, NDRG3, NDUFA10, NDUFA11, NDUFA13, NDUFA3, NDUFA7, NDUFA8, NDUFAF2, NDUFAF6, NDUFAF7, NDUFAF8, NDUFB11, NDUFB2, NDUFB7, NDUFB9, NDUFS3, NDUFS6, NDUFS7, NDUFV1, NECAB3, NEIL1, NEK3, NEK8, NELFB, NELFCD, NENF, NEURL2, NEURL3, NFKBID, NFRKB, NFS1, NGDN, NGEF, NHERF4, NHP2, NICN1, NICOL1, NIFK, NIP7, NIT2, NKD1, NKD2, NKPD1, NKRF, NKTR, NLE1, NME1, NME2, NME4, NMNAT3, NMRAL1, NOB1, NOC2L, NOC4L, NOD1, NOL10, NOL12, NOL3, NOL4L, NOL8, NOM1, NOP16, NOP53, NOP58, NOTUM, NOXA1, NPEPL1, NPFF, NPHP3, NPIPB3, NPM3, NPRL2, NPRL3, NR1H3, NR2C2AP, NR6A1, NRBP2, NRN1L, NSMAF, NSMCE1, NSMCE2, NSMCE4A, NSMF, NSUN5, NSUN6, NT5C, NT5C3B, NTAQ1, NTHL1, NTMT1, NTN5, NUAK2, NUDCD1, NUDCD3, NUDT1, NUDT14, NUDT5, NUDT7, NUFIP1, NUP107, NUP42, NUP43, NUP85, NUP93, NUTF2, NVL, NXF1, NXPH1, NXT1, OBP2B, OCA2, OFD1, OGFOD2, OGFR, OGG1, OGT, OLA1, OPLAH, ORC3, ORC5, ORC6, ORMDL1, OSBP2, OSBPL2, OSER1, OSGEPL1, OTUD6B, OXLD1, OXSM, P4HTM, PAAF1, PABIR2, PABIR3, PABPC1, PABPC1L, PABPC3, PABPN1, PACC1, PACSIN3, PAFAH1B3, PAH, PAK1IP1, PALD1, PAM16, PAN2, PAN3, PARD6B, PARP10, PASK, PAXBP1, PAXIP1, PAXX, PBX4, PCBD1, PCBD2, PCBP4, PCED1A, PCGF1, PCID2, PCIF1, PCMTD2, PCP2, PCSK4, PDAP1, PDCD2, PDCD2L, PDCD5, PDCL3, PDE7A, PDF, PDHA1, PDRG1, PDZD11, PDZD7, PEBP1, PEDS1, PES1, PEX10, PEX16, PEX5, PFDN2, PFDN4, PFDN6, PFKM, PGAP2, PGBD4, PGGHG, PGLS, PGS1, PHB1, PHF11, PHF20, PHKA2, PHKG2, PHOSPHO2, PHYKPL, PICK1, PIDD1, PIF1, PIGL, PIGU, PILRB, PIN4, PISD, PIWIL4, PJVK, PKLR, PKMYT1, PKP3, PLA2G12B, PLA2G6, PLAC8L1, PLAG1, PLCG1, PLD6, PLEKHG4, PLEKHG5, PLEKHJ1, PLK5, PLXNA3, PLXNB1, PMFBP1, PMPCA, PMPCB, PMS1, PMS2, PNISR, PNKP, PNN, PNO1, PNPT1, POFUT1, POLD1, POLD2, POLDIP2, POLE4, POLG2, POLL, POLM, POLQ, POLR1A, POLR1B, POLR1C, POLR1D, POLR1E, POLR1G, POLR1H, POLR2D, POLR2F, POLR2G, POLR2H, POLR2I, POLR2J, POLR2J3, POLR2K, POLR3E, POLRMT, POP1, POP7, POU5F1, POU5F1B, PPAN, PPDPF, PPFIA3, PPIA, PPIAL4C, PPIAL4G, PPIE, PPIH, PPIL6, PPOX, PPP1R12C, PPP1R14B, PPP1R16A, PPP1R35, PPP1R3D, PPP1R3E, PPP2R3B, PPP6R2, PPT2, PQBP1, PRAP1, PRDM12, PRDX5, PRELID3B, PRICKLE3, PRKAR1B, PRKCZ, PRKRIP1, PRMT3, PRMT7, PROCA1, PROSER1, PROSER2, PROZ, PRPF19, PRPF3, PRPF39, PRPF40B, PRPF6, PRR14, PRR15, PRR19, PRR22, PRR5, PRR5-ARHGAP8, PRR7, PRSS33, PRSS53, PSMA2, PSMA7, PSMB3, PSMB4, PSMB7, PSMD13, PSMD4, PSME3IP1, PSMG1, PSMG3, PSMG4, PSORS1C2, PSPH, PTCD1, PTCD3, PTDSS1, PTDSS2, PTGES2, PTK2, PTP4A3, PTRH1, PTRH2, PUF60, PUM3, PUS1, PUS10, PUS7, PVRIG, PXMP4, PYCR2, PYCR3, QPCTL, QPRT, QSOX2, QTGAL, QTRT1, R3HDM2, R3HDML, RAB17, RAB24, RAB40C, RAB5IF, RABEP2, RABEPK, RABGGTB, RABL2A, RABL6, RAD23A, RAD51B, RAD52, RAD54B, RAD9A, RAD9B, RAE1, RALGDS, RALY, RANBP1, RANBP10, RAPSN, RASL10A, RASL10B, RASSF7, RBBP8NL, RBIS, RBM10, RBM17, RBM19, RBM28, RBM3, RBM33, RBM39, RBM42, RBM5, RBM6, RBMX2, RBP2, RCC1L, RCCD1, RCL1, REC8, RECQL4, RECQL5, RELL2, REM2, REPIN1, REX1BD, REXO1, REXO4, RFC2, RFC3, RFC4, RFNG, RFXANK, RFXAP, RGL2, RGS11, RHBDD3, RHBDL1, RHBG, RHEB, RHEBL1, RHOT2, RHPN1, RIDA, RIOX2, RLN1, RLN2, RNASEH2A, RNASEH2B, RNASEH2C, RNF113A, RNF114, RNF166, RNF207, RNF208, RNF25, RNF32, RNF43, RNPC3, RNPS1, ROMO1, RP9, RPF2, RPIA, RPL10, RPL11, RPL12, RPL13, RPL14, RPL15, RPL18, RPL18A, RPL19, RPL21, RPL22, RPL23, RPL23A, RPL24, RPL27, RPL27A, RPL28, RPL29, RPL30, RPL31, RPL32, RPL34, RPL35, RPL35A, RPL36, RPL36A, RPL37, RPL37A, RPL38, RPL39, RPL6, RPL7, RPL7A, RPL8, RPLP1, RPLP2, RPP21, RPP25L, RPP38, RPP40, RPRD1B, RPS10, RPS11, RPS13, RPS15, RPS15A, RPS16, RPS17, RPS18, RPS19, RPS2, RPS20, RPS21, RPS23, RPS24, RPS25, RPS26, RPS27A, RPS3, RPS4X, RPS5, RPS6, RPS6KB2, RPS6KL1, RPS7, RPS8, RPS9, RPSA2, RPUSD1, RPUSD3, RPUSD4, RRM2, RRP1, RRP12, RRP7A, RRP8, RRP9, RRS1, RSAD1, RSKR, RSL1D1, RSPH10B2, RSRP1, RTEL1, RTF2, RTKN, RTL10, RUVBL1, RUVBL2, SAC3D1, SACK1H, SAMD10, SAP18, SAPCD1, SAPCD2, SATL1, SAXO5, SCAI, SCAMP5, SCAND1, SCAP, SCLY, SCML1, SCML2, SCNM1, SCNN1D, SCRIB, SCRN2, SCX, SDHAF1, SDHAF4, SDR39U1, SEC31B, SECISBP2, SELENBP1, SELENOH, SELENOO, SEPHS1, SERHL2, SERPINA7, SESN1, SETD4, SETD6, SETDB2, SF3B6, SFI1, SFSWAP, SFT2D3, SFXN4, SFXN5, SGF29, SH2B1, SH2D2A, SH3GLB2, SHARPIN, SHFL, SHROOM1, SIGMAR1, SIM2, SIN3B, SIRAL2, SIRT5, SKA3, SKIC2, SLC10A1, SLC12A9, SLC19A1, SLC19A3, SLC22A11, SLC22A12, SLC22A3, SLC23A3, SLC25A10, SLC25A14, SLC25A15, SLC25A19, SLC25A26, SLC25A27, SLC25A29, SLC25A32, SLC25A36, SLC25A39, SLC25A6, SLC26A1, SLC27A5, SLC29A2, SLC2A11, SLC2A4RG, SLC2A8, SLC30A2, SLC33A2, SLC35H1, SLC37A4, SLC38A3, SLC39A4, SLC3A2, SLC41A3, SLC43A1, SLC45A2, SLC52A2, SLC5A6, SLC68A1, SLC6A4, SLC7A5, SLC7A6, SLC7A6OS, SLC9A3, SLC9A5, SLC9A8, SLCO4A1, SLFNL1, SLIRP, SLX9, SMARCD2, SMG5, SMIM11, SMIM29, SMPD2, SMPD4, SMTNL2, SMUG1, SMYD2, SMYD3, SMYD5, SNAPC4, SNORC, SNRNP70, SNRPA, SNRPC, SNRPD2, SNRPE, SNTB1, SNTN, SNU13, SNX21, SP6, SPACA3, SPAG8, SPATA2, SPATA24, SPATA25, SPATA2L, SPATA33, SPATA6L, SPDYA, SPDYC, SPDYE1, SPDYE5, SPDYE8, SPG7, SPIDR, SPIN2B, SPIN3, SPINDOC, SPIRE2, SPMIP5, SPOUT1, SPPL2B, SPR, SPRN, SPRYD7, SPSB3, SPTBN5, SRCIN1, SRM, SRPK3, SRRM5, SRRT, SRSF2, SRSF5, SRSF6, SS18L1, SS18L2, SSB, SSBP1, SSBP4, SSC4D, SSNA1, SSUH2, STC2, STK11, STK11IP, STK25, STK36, STK4, STKLD1, STMN3, STOML2, STPG3, STRADB, STRC, STX10, STX16, STX1A, SUGP1, SUGP2, SUGT1, SULT2A1, SUPT20H, SUPT3H, SUPT7L, SURF2, SURF6, SUSD3, SUV39H1, SWSAP1, SYBU, SYCE1L, SYT7, TAF10, TAF1C, TAF1D, TAF4, TAF6L, TALDO1, TAMM41, TARBP1, TAS2R14, TAS2R20, TAS2R4, TAS2R5, TATDN1, TBC1D3, TBC1D31, TBC1D3B, TBC1D3H, TBC1D4, TBCB, TBCE, TBL3, TCAP, TCERG1, TCF3, TCF7, TCFL5, TEAD4, TEDC2, TEFM, TEKT5, TELO2, TEPSIN, TERT, TESMIN, TEX12, TEX30, TFAP4, TFDP2, TGIF2, TH, THADA, THEM6, THOC6, THOC7, THOP1, THRA, THRSP, THUMPD2, THYN1, TIA1, TIGD1, TIGD5, TIMCC, TIMM10, TIMM13, TIMM17B, TIMM29, TIMM44, TIMM50, TIMM8A, TJAP1, TKFC, TKT, TLCD1, TLDC2, TLE2, TLX1, TM7SF2, TM9SF4, TMCO6, TMEM116, TMEM120A, TMEM120B, TMEM138, TMEM150A, TMEM151B, TMEM160, TMEM161A, TMEM175, TMEM177, TMEM178A, TMEM184A, TMEM186, TMEM201, TMEM203, TMEM208, TMEM216, TMEM223, TMEM234, TMEM243, TMEM252, TMEM255B, TMEM259, TMEM260, TMEM270, TMEM41A, TMEM42, TMEM52, TMEM68, TMEM74B, TMEM80, TMEM89, TMEM9, TMLHE, TMPRSS6, TMPRSS9, TMUB1, TNFRSF14, TNFRSF25, TNNC2, TNPO2, TOMM34, TOMM40, TOMM5, TOMM6, TOMM7, TONSL, TOP1MT, TOP3B, TP53I13, TP53RK, TPD52L1, TPD52L2, TPRA1, TPRN, TPX2, TRA2A, TRAF5, TRAIP, TRAP1, TRAPPC14, TRAPPC2, TRAPPC2L, TRAPPC5, TRAPPC6A, TRAPPC9, TRIM17, TRIM52, TRIM66, TRIR, TRIT1, TRMT1, TRMT10B, TRMT11, TRMT13, TRMT2A, TRMT61A, TRMT61B, TRMU, TROAP, TRPC4AP, TRPM5, TRPV1, TRUB2, TSC1, TSEN2, TSEN54, TSLIG2, TSLIG3C, TSNARE1, TSNAXIP1, TSPEAR, TSPOAP1, TSR2, TSSK6, TTC12, TTC14, TTC21A, TTC27, TTC31, TTC32, TTI1, TTLL2, TTLL3, TTLL9, TTPA, TTPAL, TUBA8, TUBE1, TUBGCP6, TULP1, TUT1, TXN, TXNRD3, TYSND1, TYW2, TYW5, U2AF1L4, U2SURP, UBA52, UBAC2, UBE2C, UBE2D4, UBE2V1, UBE3D, UBL5, UBXN11, UCHL3, UCKL1, UCN, UFSP1, UHRF2, ULK3, UMODL1, UNKL, UPF3A, UPF3B, UPK3BL1, UQCC1, UQCC2, UQCC3, UQCC4, UQCC6, UQCR11, UQCRB, URI1, URM1, USE1, USP21, USP36, USP39, USP40, USP45, USPL1, UTP14A, UTP23, UTP4, UTP6, UXT, VAC14, VAPB, VAV2, VENTX, VMA21, VMA22, VMAC, VPS28, VPS72, VWCE, WDCP, WDR12, WDR13, WDR27, WDR33, WDR35, WDR4, WDR43, WDR45, WDR46, WDR5, WDR53, WDR59, WDR5B, WDR73, WDR74, WDR75, WDR83, WDR83OS, WDR90, WDR93, WDR97, WDSUB1, WIPI2, WNT11, WNT8B, WRAP73, WRNIP1, WWOX, XAB2, XPA, XPNPEP3, XPO4, XPO5, XRCC2, XRCC3, XYLB, YAE1, YBX2, YDJC, YJU2B, YTHDF1, ZBTB48, ZC3H12B, ZC3H3, ZC3H8, ZC3HC1, ZC4H2, ZCCHC7, ZDHHC23, ZDHHC6, ZDHHC8, ZDHHC9, ZFAND1, ZFAND2B, ZFP41, ZFTA, ZFTRAF1, ZGLP1, ZGPAT, ZGRF1, ZMIZ2, ZMYM5, ZMYND19, ZNF107, ZNF12, ZNF133, ZNF138, ZNF141, ZNF142, ZNF16, ZNF169, ZNF182, ZNF195, ZNF202, ZNF205, ZNF212, ZNF23, ZNF239, ZNF248, ZNF250, ZNF251, ZNF26, ZNF263, ZNF273, ZNF276, ZNF280C, ZNF282, ZNF296, ZNF3, ZNF32, ZNF335, ZNF337, ZNF34, ZNF345, ZNF354B, ZNF358, ZNF394, ZNF414, ZNF419, ZNF473, ZNF485, ZNF497, ZNF513, ZNF514, ZNF517, ZNF524, ZNF529, ZNF541, ZNF558, ZNF563, ZNF565, ZNF572, ZNF577, ZNF579, ZNF580, ZNF581, ZNF593, ZNF598, ZNF600, ZNF623, ZNF674, ZNF681, ZNF682, ZNF691, ZNF692, ZNF696, ZNF7, ZNF700, ZNF706, ZNF707, ZNF738, ZNF74, ZNF76, ZNF768, ZNF77, ZNF771, ZNF782, ZNF785, ZNF786, ZNF789, ZNF814, ZNF83, ZNF830, ZNF862, ZNF90, ZNG1B, ZNG1F, ZNHIT1, ZNRF3, ZP3, ZPR1, ZSCAN16, ZSCAN21, ZSWIM1, ZSWIM3

Column: JCMM-28-e18261-s004.xlsx-Sheet1-Unnamed_0
Genes (323): ABCC10, ABCC5, ABHD1, ABHD11, ABLIM2, ACBD4, ACSBG2, ACTR3B, ADAMTS13, ADAT3, ADCK1, ADCK5, AGAP4, AIFM3, ALOX15, ALS2CL, AMY2B, ANKAR, ANO9, APLF, ARHGAP39, ARVCF, ASGR1, ATG9B, ATXN7L2, AXIN1, BBS5, BCL11A, BIN1, BRSK2, BTBD2, C1orf159, C20orf144, C21orf58, C9orf43, CAD, CAPN3, CARD14, CATSPER2, CC2D1A, CCDC159, CCDC78, CCDC85B, CCDC88B, CCNT2, CCS, CDADC1, CDK11A, CDK18, CELF5, CELSR3, CEP164, CEP250, CHAD, CHD7, CHTF18, CLCN2, CLCN7, CLDN20, CLDN9, CLDND2, CLEC18A, CNKSR1, CNTD1, CPNE7, CPT1B, CRCP, CROCC, CRYGS, CSNK2B, CYP2D6, CYP2R1, DAGLA, DAPK2, DBNDD1, DDN, DDT, DGAT1, DGCR6, DGKD, DHX35, DIDO1, DLX4, DNAJB13, DNHD1, DNMT3B, DOCK6, E2F4, E2F6, EDC4, EEF1D, EFNA4, EIF4EBP3, ELMO3, EME2, ENO3, ENTPD6, EPS8L2, ESPN, ESRRA, ESYT3, FAM193B, FAM53A, FANCF, FBRSL1, FBXL6, FCHSD1, FGF19, FITM2, FOXK1, FRS3, FUNDC2, G6PC3, GCSH, GGA3, GGT7, GIGYF1, GKAP1, GLYCTK, GMEB2, GOLGA6L10, GPC2, GPX2, GRID2IP, GRIN2C, GRIPAP1, GTPBP3, HAUS7, HCN3, HDAC10, HDAC6, HSF2BP, HSFX2, IER5L, IFITM1, IL11RA, INO80B, INPP5E, INTS1, IRF2BP2, IRF3, JRK, KATNB1, KCNJ14, KCTD17, KCTD19, KIF12, KIFC2, KLHL17, LEAP2, LEMD2, LENG8, LIME1, LPIN3, LRRC37B, LRRC45, LRRC56, LRSAM1, LRWD1, LZTR1, MAN2C1, MAPK15, MED22, MED24, MED26, MEGF11, MEN1, MLXIPL, MMP24, MORC2, MRPL23, MRPL55, MSH5, MSX1, MTA1, MTG1, MYPOP, N4BP2L2, NDOR1, NFRKB, NGEF, NKD1, NKPD1, NMNAT3, NOTUM, NOXA1, NPRL3, NRBP2, NUAK2, NXF1, OGFR, OSBP2, OSBPL2, PAH, PASK, PCMTD2, PCP2, PCSK4, PDZD7, PEDS1, PEX5, PHKA2, PLEKHG5, PLXNA3, PLXNB1, POLR1A, POLR2J3, POU5F1, PPDPF, PPIL6, PPP1R16A, PRDM12, PRICKLE3, PRKAR1B, PRKCZ, PRPF40B, PRSS33, PTK2, PTP4A3, QPRT, QTGAL, QTRT1, R3HDM2, RASL10A, RBM10, RBM33, REC8, REXO1, RHBDL1, RHEBL1, RHPN1, RLN1, RNF114, RNF208, RPP38, RPS2, RRM2, RRP12, SAMD10, SCRIB, SEC31B, SERHL2, SH2B1, SH3GLB2, SHARPIN, SHFL, SIM2, SIN3B, SLC25A10, SLC27A5, SLC29A2, SLC38A3, SLC6A4, SLC9A8, SLFNL1, SPATA2L, SPDYC, SPDYE5, SPG7, SPIN2B, SPIRE2, SPPL2B, SPTBN5, SRCIN1, SRPK3, SRRM5, SRRT, STK11, STK4, SUSD3, SYBU, SYT7, TAF4, TAF6L, TAS2R4, TCAP, TCF3, TCF7, THRA, TLE2, TM7SF2, TMEM150A, TMEM201, TMPRSS6, TRAPPC14, TRAPPC9, TRIM66, TSNAXIP1, TSSK6, TTLL3, UBAC2, UBE2V1, UCN, UFSP1, UHRF2, UNKL, UPF3A, VAV2, VMA22, WNT11, XYLB, ZC3H12B, ZC3H3, ZC4H2, ZDHHC23, ZDHHC8, ZFP41, ZFTA, ZFTRAF1, ZMIZ2, ZNF142, ZNF205, ZNF23, ZNF251, ZNF296, ZNF3, ZNF354B, ZNF419, ZNF517, ZNF707, ZNF785, ZNF814, ZSCAN16
